Paper: PMC9185146
Gene lists read by software from the paper's tables and supplementary files (Rummagene). Names were converted to human gene symbols, whatever the organism studied; row order is not kept.

Column: ol-24-01-13354.nxml--Unnamed_0
Caption: GEPIA database. It was observed that LIMK1 was indeed related to these immune cells (**Table II**)  Correlation analysis of LIMK1 and immune cell gene markers in GEPIACell type or feature/gene markersTh1T-bet (TBX21)STAT4STAT1IFN-γ (IFNG)TNF-α (TNF)Th2STAT6STAT5AIL13TfhBCL6IL21Th17STAT3IL17ATregFOXP3CCR8STAT5BTGFβT-cell exhaustionPD-1 (PDCD1)CTLA4LAG3TIM-3GZMBM1INOS (NOS2)IRF5COX2M2CD163VSIG4MS4A4ADendritic cellsHLA-DPB1HLA-DQB1HLA-DRAHLA-DPA1BDCA-1BDCA-4CD11c
Genes (24): STAT1 FOXP3 STAT4 LAG3 MT-CO2 STAT3 HLA-DQB1 MS4A4A HLA-DRA CD163 IL13 CCR8 VSIG4 STAT5A CTLA4 IRF5 IL17A IL21 HLA-DPA1 GZMB HLA-DPB1 STAT5B BCL6 STAT6
